Gene lists read by software from the paper's tables and supplementary files (Rummagene). Names were converted to human gene symbols, whatever the organism studied; row order is not kept.

Genes (166): A2M, ACE, ADRB2, AFM, AHSG, ALAD, ALB, ALOX5, AMBP, AMN, ANXA1, AR, ARG1, ARG2, ATP5F1B, AVP, AVPR1A, B2M, BAD, BAX, BCL2, BCL2L1, BDKRB2, C3, CACNA1S, CAPN1, CASP1, CCND1, CCR5, CD44, CD46, CDKN1B, CFB, CFH, CFHR1, CFHR3, CFI, CLU, CORIN, CP, CRP, CST3, CYP27B1, CYP2C19, CYP2C9, CYP2D6, CYP2E1, DDIT3, DGKE, ECE1, EDN1, EGF, EGFR, EGLN1, EGLN3, EPAS1, EPHX2, EPO, FGA, FIS1, FLT1, FN1, FSTL1, G6PD, GAS6, GATM, GC, GFER, GOT2, GPNMB, GSK3B, GSR, GSTA1, GSTM2, GSTP1, HAVCR1, HBEGF, HBG2, HDAC3, HDAC5, HES1, HEXB, HIF1A, HMOX1, HNF1B, HNF4A, HP, HPRT1, HPX, HSPA1A, HSPA8, ICAM1, IFNA2, IGF1, IGFBP1, IL10, IL1B, IL20, IL6, INS, KLK1, KNG1, LCN2, LGALS3, LPIN1, LRP2, MB, MET, MFN1, MPO, MTHFR, MTOR, NDUFB8, NES, NFE2L2, NFKB1, NOS1, NOS2, NOS3, NPPA, NPPB, NQO1, OCLN, ORM1, PKD2, PLG, POMC, PPARG, PROCR, PTAFR, PTGER4, PTGS2, RAPGEF3, RB1, RYR1, SAA1, SCGB1A1, SERPINA1, SLC11A1, SLC22A1, SLC22A12, SLC22A2, SLC22A24, SLC26A1, SOD1, SPP1, STOX1, TCN2, TF, TFF3, TGFA, TGFB1, THBD, TLR2, TLR4, TNF, TNFRSF12A, TP53, TRIM25, TTR, UGT1A1, UGT1A9, UTS2R, VEGFA, WNT4, XDH
Column: pone.0314092.s001.docx-1-SIRT1

Genes (740): ABAT, ABCA1, ABCA4, ABCA6, ABCB1, ABCB11, ABCC9, ABI3BP, ABLIM2, ABRA, ACAT1, ACAT2, ACE, ACE2, ACOD1, ACTA1, ACTA2, ACTC1, ACTG2, ACTN2, ADAM23, ADAM9, ADCY5, ADCYAP1R1, ADHFE1, ADIPOQ, ADM, ADORA1, AGBL1, AGER, AGT, AGTR2, AIFM3, AJUBA, ALPK3, AMIGO2, AMOTL2, AMPD1, ANGPT2, ANGPTL2, ANGPTL4, ANK1, ANKRD37, ANKRD63, ANO5, AOC3, AP1S2, APC2, APOA1, APOB, APOC1, APOC2, APOC3, APOL6, APP, AQP7, AR, AREG, ARMCX2, ART1, ASB10, ASB14, ASB5, ATF3, ATP1A2, ATP2A1, ATP5F1B, AVPR1A, B4GALNT2, B4GALNT3, BACE1, BAX, BCHE, BCL11A, BCL2, BDNF, BEND5, BGLAP, BHLHA15, BIRC3, BMP6, BPIFB1, BSG, BTN2A2, BZW1, C1QTNF7, C4A, C5AR1, CABCOCO1, CACNA1C, CACNA1S, CACNA2D3, CADM2, CALHM5, CASP3, CASQ1, CAT, CAV1, CAV3, CCDC159, CCDC85A, CCL11, CCL2, CCL3, CCL3L1, CCL3L3, CCL5, CCL7, CCN2, CCNA1, CCNA2, CCNB1, CCND1, CCND3, CCNE1, CCNO, CD36, CD84, CDC20B, CDC42, CDK2, CDKL1, CDKN1A, CDKN1B, CDKN1C, CEBPA, CEMIP, CES1, CFD, CGB1, CGB5, CHCHD6, CHI3L1, CHIT1, CHP2, CHRM1, CHRM2, CHRNA1, CHRNE, CHUK, CIDEC, CKM, CKMT2, CLDN3, CLDN4, CLEC14A, CLEC1A, CLEC4A, CLEC4D, CLEC4E, CLSTN3, CMYA5, CNGA3, CNN1, CNRIP1, CNTD1, COG8, COL6A5, CORO6, COX6A2, CPT1A, CPT1B, CPXM1, CPZ, CREB1, CRH, CRHR2, CRISPLD1, CRP, CRYAB, CRYM, CSHL1, CSN1S1, CSRP3, CTLA4, CTNNB1, CXCL12, CXCL2, CXCL3, CXCL5, CXCL8, CXCR3, CXCR4, CYBA, CYP17A1, CYP2B6, CYP2C8, CYP2E1, CYP3A4, CYP7A1, DCAF12L1, DCX, DDAH1, DDIT4, DDIT4L, DEPP1, DEPTOR, DERL3, DES, DEUP1, DGAT1, DGAT2, DHRS7C, DIO2, DIO3, DLG1, DMBT1, DNAAF2, DNAH8, DNER, DPT, DPY19L2, DRD1, DUSP10, DUSP26, EDDM3B, EDN1, EEF1A2, EGF, EGFLAM, EIF4E, EIF4EBP1, EIF4EBP2, EIF5A, ELOVL4, ENO3, EPGN, EPHA3, EPHA5, EPYC, ERBIN, EREG, ERVMER34-1, F10, FABP3, FABP4, FAM13A, FAM171B, FAM184B, FAM240B, FAM47E, FAT4, FBLN1, FBLN7, FBXL16, FBXO40, FBXO43, FCMR, FGF21, FGF7, FGL1, FHL1, FILIP1, FJX1, FKBP1A, FKBP8, FLNC, FNDC5, FOS, FOSB, FOSL1, FOXN4, FPR1, FRZB, FSCN1, FSD2, FXYD1, GABRA3, GABRA4, GALNT16, GALNT17, GALNT9, GC, GDF15, GEM, GEMIN4, GFRA1, GH1, GIMAP4, GLDN, GMNC, GNAT3, GOT1, GOT1L1, GP2, GPIHBP1, GPM6A, GPR183, GPR84, GPRASP2, GPT, GPX3, GRM4, GSK3B, GSTA2, GSTP1, GSTT1, GUCY1A1, HBB, HECW1, HHATL, HHIP, HIF1A, HIF3A, HILPDA, HJV, HMGCR, HMGCS1, HMOX1, HNRNPDL, HPGD, HPSE2, HRC, HSD3B2, HSPA12B, HSPA1L, HSPB7, HTR2B, ICAM1, ICAM3, ID2, IFNG, IGF1, IGSF10, IKBKB, IL10, IL13, IL18, IL1A, IL1B, IL23A, IL24, IL4, IL5, IL6, ILK, INMT, INS, INSYN2B, IQCH, IRAG1, ISL1, ISM2, ITGA8, ITGAV, ITGB1BP2, ITIH2, ITLN1, JCHAIN, JPH2, JSRP1, KANK4, KCNB1, KCNC4, KCND3, KCNJ11, KCNJ13, KLF2, KLF5, KLHL13, KLHL31, KLHL40, KLHL41, KLK6, KRT16, KRT20, KRT6A, KRT6B, KRT84, KY, LAMA2, LARP6, LCE1F, LDLR, LEP, LEPR, LGI1, LHFPL4, LILRA2, LIPC, LIPF, LIPG, LIPN, LITAF, LMAN1L, LMOD3, LRRC39, LRRC3B, LRRN1, LRRN3, MAGIX, MAOB, MAPK1, MAPK3, MB, MB21D2, MCEMP1, MCIDAS, MEF2C, MET, MFAP4, MGAM, MIMS1, MLIP, MME, MMP12, MMP13, MMP7, MMP8, MMP9, MS4A7, MSTN, MTARC1, MTOR, MUC1, MUC5B, MUCL3, MXD1, MYBPC1, MYF6, MYH1, MYH11, MYH13, MYH2, MYH4, MYL1, MYL11, MYL9, MYLK, MYO18B, MYO1C, MYOM1, MYOM2, MYOM3, MYOT, MYOZ1, MYOZ3, MYPN, MZB1, NAALAD2, NDRG1, NEB, NEGR1, NEXN, NFE2L2, NFKBIB, NKAIN3, NKX3-1, NMRK2, NOS2, NOS3, NOX1, NOX4, NPHS1, NPPB, NPY, NPY1R, NQO1, NR1H2, NR1H3, NR1I2, NR4A1, NR4A3, NRAP, NSG2, NUCB2, OBSCN, OGG1, OLFML1, OPCML, OPTC, PAX1, PCDH18, PCK1, PCLO, PCOLCE2, PCSK9, PDE6C, PDGFB, PDGFRA, PDK4, PEG10, PERM1, PGAM2, PGM5, PHACTR1, PHETA2, PHEX, PHGR1, PID1, PIEZO2, PIK3C3, PIK3CA, PIK3CB, PIK3CG, PKNOX2, PLAAT1, PLD1, PLEK, PLIN1, PLIN2, PLIN4, PLN, PNMA8B, POR, PPARA, PPARD, PPARGC1A, PPBP, PPP1R3A, PPP1R3C, PPP2CA, PPP2R2B, PRKAA1, PRKCA, PRKCG, PRKCQ, PRKG1, PRNP, PROK2, PRR32, PRR33, PRSS2, PRXL2B, PSORS1C2, PTEN, PTGFR, PTGS2, PVALB, PXMP2, PYGM, RALYL, RANBP2, RASD2, RASL12, RB1, RCAN2, RDH10, REEP3, RELA, RETN, RETSAT, RGN, RGS1, RGS13, RGS5, RGS7BP, RHEB, RICTOR, RIOX1, RNASE6, ROBO3, RORC, RPL3L, RPS6, RPS6KA1, RPS6KA2, RPS6KA5, RPS6KB1, RPTOR, RPUSD2, RSPO1, RTL3, RTN2, RUNX1T1, RXRA, RYR1, S100A8, S100A9, SBK2, SBK3, SBSPON, SCARB1, SCD, SCGB3A2, SCN2A, SCN4A, SCN4B, SCN7A, SCNN1G, SCUBE1, SEC31B, SELE, SELP, SERPINE1, SFRP2, SFRP4, SFTPA1, SGCA, SGCE, SGCG, SGK1, SH2D5, SH2D7, SHE, SLC17A8, SLC22A2, SLC25A24, SLC25A34, SLC25A53, SLC26A7, SLC27A1, SLC2A14, SLC2A3, SLC2A4, SLC2A5, SLC2A6, SLC38A5, SLC4A5, SLC5A7, SLC6A12, SLC6A15, SLC6A17, SLC7A11, SLCO1B1, SLCO1B3, SLCO2B1, SLCO4C1, SLCO5A1, SLIT1, SLN, SLTM, SMAD9, SMIM10L2A, SMOC1, SMPX, SMTNL1, SNCAIP, SOD1, SOD2, SORCS1, SOWAHC, SOX10, SOX8, SP7, SPARCL1, SPEG, SPOCD1, SPON1, SPP1, SPRR1B, SPRR2B, SPRR2D, SPRR2E, SPRR2F, SPRR2G, SRL, SRPX, ST3GAL1, STAC3, STK11, STX1B, STYXL2, SULT1C2, SUSD5, SVEP1, SVOPL, SYN1, SYN2, SYNPO2, SYPL2, TAGLN, TARM1, TBX15, TBX4, TCAP, TCEAL7, TDO2, TELO2, TET1, TF, TFAM, TG, TGFB1, TGM7, THBS1, THRSP, TIMP1, TLE6, TM4SF19, TMEM132C, TMEM177, TMEM182, TMEM200B, TMEM213, TMEM252, TMEM91, TMOD1, TMOD4, TNF, TNFAIP6, TNFRSF11B, TNFRSF1B, TNNC2, TNNI2, TNNT1, TNNT3, TPI1, TRARG1, TRDN, TREML1, TRIB3, TRIL, TRIM54, TRPC3, TTN, TUBB3, TXLNB, UBE2U, UGT1A1, ULK1, ULK2, UMPS, UNC45B, USP13, VASN, VAT1L, VCAM1, VEGFA, VEGFB, VLDLR, VTN, VWA2, WFDC13, WNT2B, WSCD2, XCR1, XIRP1, XIRP2, XRCC1, YIPF7, ZC3H11A, ZCCHC18, ZCWPW1, ZDBF2, ZFP36, ZKSCAN4, ZNF117, ZNF681, ZPBP
Column: pone.0314092.s001.docx-3-PPARG

Genes (9): CBX3, CTCF, E2F1, NFE2L2, PBX3, RAD21, RELA, SMC3, TRIM28
Column: pone.0314092.s001.docx-12-Transcription_Factor

Paper: PMC11611169
